Paper: PMC9710479
Source: Rummagene, which extracts columns of genes from supplementary tables. Genes are given as human symbols even where the study used another organism, and not in the table's order.

Column: kdd-0008-0368.nxml--Growth_factor
Caption: have shown their potential as biomarkers for the clinical diagnosis of kidney diseases (Table **1**)  Summary of growth factors as biomarkers for the diagnosis of kidney diseases in the present reviewBMP7GDF15EGFFGF21FGF23HGFVEGF-AVEGF-CVEGF-B VEGF-DPGFIGF-1IGFBP-7CTGFPDGF-DPDGF-APGRNMYDGF
Genes (13): BMP7, CCN2, EGF, FGF21, FGF23, GDF15, GRN, HGF, IGFBP7, MYDGF, PDGFA, PDGFD, PGF
